Gene lists read by software from the paper's tables and supplementary files (Rummagene). Names were converted to human gene symbols, whatever the organism studied; row order is not kept.

Genes (2210): API5, PHKA2, UBA1, CEP135, HSP90B1, NUP50, GPR65, RPS3A, NDUFA11, MRPS6, PYURF, CLK1, FTL, SQOR, COX7A2L, EP400, PRKDC, LSP1, GADD45GIP1, MX1, MKLN1, EMC4, C9orf78, UBXN4, PSMD6, UQCRH, RPAP3, TFAM, CSNK1G3, DDX3Y, SPIN4, PFN1, FLOT1, SGCB, LPXN, VWA5A, JUP, GNG2, STK17A, SUSD1, DGKA, ZNF638, PSMC1, TBC1D7, TOMM70, SLC25A6, NDUFB5, TSPO, JAML, KRT6C, RPS3, TUBA4A, CGGBP1, BRD8, S100A6, PIGT, TPSAB1, C6orf89, UQCRQ, RPL30, NUP42, AHI1, RAC1, CD48, SAMD9, ZNG1E, JMJD1C, NUDCD2, ACTN4, TALDO1, IL27RA, DNAJC15, RPS6KA1, PSIP1, TFRC, LMF2, RPL35A, MOB4, GIMAP6, TXNDC17, ZNF430, ZFR, NUMA1, TBCB, ZNF800, ARHGEF12, EP300, NSMCE1, MT-CO2, PLEC, BAG5, CHMP4B, CYSLTR1, EIF3E, SRSF7, MFSD6, KMT2E, GUK1, MX2, FAM177A1, TLN1, IFT25, NAT1, MAP4, GPBP1L1, DDX42, EXOSC8, PTGER4, TMEM14A, CMC2, CHST11, LUC7L, ANP32A, TMED5, CXCL13, AP2S1, RIPOR2, PTPN22, RPL37, CLEC2D, ABI3, CAMK4, PAIP1, LGALS1, MBTPS1, APOBEC3C, CEP85L, SEPTIN6, CD84, FIP1L1, STARD3NL, OAS3, GUSB, EIF3M, KRT81, NOTCH1, RWDD1, TRABD, TRAPPC3, ISCA1, APBB1IP, UBE2N, RASA2, ZFAND5, SRRT, TET2, TIMP1, RNF34, ABHD2, RPA2, LAMP1, UQCRC2, ANKRD28, RSBN1, PHLDA1, THEMIS, PUM1, TRMT10C, KLRC1, RTL8C, RCOR3, SELL, SEMA4D, CD7, SERF2, SMARCA5, TAF1D, LRIF1, CNP, MPHOSPH8, KGD4, PRDX5, DDX21, NUDT22, RSBN1L, RANBP9, ZNF211, FBXO11, KIAA0586, UBE4A, RBX1, SNU13, SNW1, TMEM181, GPX1, APOO, MRRF, MPHOSPH10, COX7A2, SLC38A1, TPM4, LMNA, PTEN, RRP36, SNX9, MLH1, RIC8B, IL2RB, CYTH1, ATXN3, ETF1, CTDSPL2, APOL2, MRPL14, SS18L2, TOPORS, ARL5A, SH3GLB1, ZNF331, BCL2L1, NUDT5, KIF2A, DGKD, PDIA4, FAM89B, LY6D, CD59, NABP1, FCMR, SLF1, CD8B, MANEA, CBX6, COX20, RNF145, BABAM1, PSMB8, EIF3D, REL, RPS29, IL4R, ITK, RPL38, RSRP1, GPR18, MAD2L2, MSMO1, LYST, UBAP2L, NUDCD3, MTR, KDM1A, TMEM160, RGS1, SPATS2L, NR3C1, CACYBP, ACTB, RFTN1, SRP14, SLFN12L, VPS41, GZMK, HIKESHI, HMGB1, EIF3G, EIF1, HIF1A, TNFRSF9, ARHGEF3, SEL1L, PTBP3, HNRNPDL, CYB5B, LNPEP, ECH1, CHD9, ITGB2, STYXL1, ABI1, MPC1, LMO4, RXRB, TIMM23, SMCHD1, RHOF, LIMA1, STRBP, LUM, RAB35, XPO1, JUNB, IQGAP1, PRMT1, RAB11FIP1, GZMA, LSM2, PTPRA, BCL2, ETV3, IKZF3, CCT6A, PRKACB, MCM4, PLEKHO1, CCR1, TUBB4B, CSDE1, FBXO9, IK, BTN3A2, RBM12, EIF3K, HDLBP, DAZAP2, SUPT16H, INPP5D, RASGEF1A, VPS35, NARS1, ZC3H18, LDLRAD4, PIGK, TUT7, NDUFA1, XPNPEP1, MEX3C, PHEX, SNRPA, CBX3, RPS8, KDELR2, INTS10, PPP1R15A, ARPP19, INTS6, CCNK, RPL5, KCNAB2, TRIM8, EFL1, DNMT3A, RNF115, CDKN1B, ARID1A, GLYCTK, MARK3, RALGAPB, DECR1, WARS1, BTF3, ISG15, TRIM27, CNBP, AKNA, TRIM38, TOX2, HCLS1, TMEM167A, H2AC6, ADIPOR1, ZNF217, PTMA, ORMDL1, TSC22D4, RCAN1, TNIK, ZNF106, DAZAP1, METAP1, ATP10D, FAR1, HSPH1, TMCO1, GIGYF2, APLP2, NOP53, HMGB2, RABEP1, NDUFA10, MOB3A, NFKBIA, GSE1, COPA, MCTP2, TRMT112, CALM3, C5orf15, CAMLG, EEF1A1, BOD1L1, NDUFB4, EGR1, EMC10, DROSHA, IRF1, POLD2, ITSN2, ZBTB43, SF3A1, IVD, INPP4B, C1QB, CWC22, CEP20, ICE1, RMDN1, RDH11, SCAP, CUL2, CCT8, BCAP29, MRM2, ARHGEF6, MAF1, SETD5, CCAR1, NAP1L1, FAM120B, NAA38, CCL11, HLA-DPB1, RBM22, RPL29, RIGI, UBL5, IGFBP7, COX17, CFDP1, CCDC174, FLI1, EMC6, PI4KA, CDYL2, PAM, ATP5PO, AUTS2, PCNX1, TGFBR2, COMMD6, CASP3, PPM1M, ITFG1, TM9SF3, PLEKHA1, ADAR, PKN1, GADD45B, COX6C, KIR2DL4, COX6B1, RUVBL2, SLFN12, HUWE1, RPS27A, RSU1, SPRY1, ZDHHC6, CYFIP2, LARS1, ID3, SWSAP1, SRSF3, LDHB, MSN, HSPE1, OXCT1, UBE2B, WDFY1, MIER1, CD151, TPMT, RPL18, UBALD2, STT3B, KRT13, CCDC66, VPS26C, XRN1, TMED4, PDIA3, DDT, CERS6, STK39, TTN, TEX261, TMF1, INO80D, PDXDC1, TMIGD2, SRSF9, HNRNPA2B1, ZFP36L1, DIS3, UFM1, CAST, RAP2A, UTP6, TMEM273, GOLM2, IDI1, H1-2, GLRX3, MEF2D, HNRNPA1, HNRNPF, DNM2, SPARC, TERF1, LAP3, HELZ, CISH, LINS1, EFHD2, MAP2K1, C12orf57, BTG1, RIF1, MAP3K2, HIPK2, ABCB1, BAZ1B, SYNE2, CCDC186, ZNHIT3, RASA1, CCT5, NPTN, PRR14L, BAZ2A, NDUFB11, EGR3, POLR2L, JRKL, SMAD2, PRDX3, RPL13, ADAM8, ZNF195, CD53, RBMX, SNRNP200, ELAVL1, PRR13, TBC1D2B, SAMD9L, ARPC5, XCL2, STAT4, GARRE1, YWHAB, ARL6IP5, ANXA2, ERGIC2, CXCL8, EEA1, PTPN2, E2F4, VTA1, TPI1, PPFIA1, NFKBIZ, FBXO21, DGKE, GTF2B, ROCK1, GHITM, EEF1B2, PAPOLA, SYPL1, CFLAR, ALDH18A1, SLC30A7, C3orf38, IFI44L, RPL10, TMEM126B, TTC39B, MED4, SPN, SPRR2A, SSU72, CSNK1G1, RPLP1, KDM2B, GLRX2, MLLT6, SYF2, SUCLG2, ARHGAP18, PREX1, SRI, LRRC41, CARD11, EIF4A3, PPP4R3B, RBM5, SH2D1A, TXK, GLT8D1, HELLS, ERP44, DNAJC13, CD96, ARID4B, ELMO2, UTP11, SERPINB1, ARFGAP2, SNRPB2, S100A4, PIAS1, RSAD2, SENP6, IPO5, COTL1, CCND1, AK6, PRNP, CLIC1, POLR3D, UIMC1, HDAC9, NDUFS1, NSD1, COL4A1, ATRX, SUDS3, PNPT1, CUL5, ASH2L, PDE4B, ERCC6L2, PIK3CD, ATAD2B, THRAP3, GTPBP1, HTATIP2, CD55, STK24, GPR34, PITPNB, NDUFA3, KDM5A, B3GNT2, RBM8A, KLRC2, ATP5MJ, SNF8, YWHAE, ATIC, TRMT10B, MTPN, CD52, HNRNPA0, CSF1, TRIR, ARL1, PPT1, MRPL19, FAU, A2M, MRFAP1L1, IL21R, RPL13A, NELL2, PAPOLG, SAFB, ZFTRAF1, TUT4, MICAL2, OTUD1, IRF2, GTF2F2, KMT2A, STRN3, NCK1, STOM, C5orf24, ZNF736, RBBP7, LMNB1, PTPN1, SLFN5, ZKSCAN1, MRPS25, HSPA1A, VDAC3, PSTPIP1, CCDC69, HLA-E, TMX4, TPGS2, REST, RPL36AL, UBE2D2, TMEM200A, CD74, ABHD17A, H2AZ1, FYCO1, PSMC3, NUCB1, TUBA1B, OXSR1, ATG3, CAB39, CCL5, UBAP1, CSTF2T, CARD8, SNX6, LAPTM4B, RTRAF, B4GALT5, FNBP4, CRKL, CYTIP, HLA-DRB1, ADAM19, UBE2L3, MT2A, TCEA1, CDK2AP2, NOP10, COMT, SOD1, CD3G, MON2, SYTL2, YBX1, MYO1F, CTSW, NFE2L2, DAXX, HLA-B, RNF130, PHF20L1, SNX17, TMOD3, ADH5, SUCLG1, CERS2, SAMD8, CCT7, RPS18, SPRR1B, KIF5B, ZNF44, CD58, RBM26, SGK1, CCDC12, SPG11, ARHGAP9, PSMA4, ASB1, FTH1, PHB2, CIAO2A, MOB1A, HDHD2, SSH2, ANKRD36C, ANGPT2, RBM17, KIF20B, ID2, CCNL2, UBE2K, P2RY10, USP9X, OSM, FBXO7, SVBP, ZMAT2, CMTR1, ATP5MK, SNX5, SCAF11, MCRIP1, UQCRB, PRKAR1A, CASP7, WNK1, RPS25, BCL2A1, CCDC59, MTERF3, MCM7, PARP14, FYN, GNLY, PRDX1, TUBB, ESYT1, PTPN6, SEC31A, HYCC1, PRKD3, NSD2, FKBP1A, PPP2R5C, PSMB2, SERINC3, CNN2, MCL1, TMEM18, MICU1, CYCS, NCOA4, AAK1, TRPM7, ADA, DDX3X, SELENOS, RPL9, PRKAA1, TRAF5, SEL1L3, PHACTR2, NR4A2, CMPK1, COMMD2, POLK, SPAST, CELF2, SORBS3, DDHD1, PPP1R12A, GBP3, CYBA, BAG6, DCTN4, ZMYND8, SS18, ASAP1, ZFY, PPP1CC, DHX9, USP15, PKM, ARPC3, RAB27A, MTHFD1, HECTD1, PARVG, CALR, MTMR2, SMIM3, KDM2A, LGALS3BP, MAEA, REEP3, FOS, DCUN1D4, SEC62, RAB10, PCF11, SPRR3, TIPARP, B2M, MGST1, CFAP97, NLRP1, DUSP12, AASDHPPT, ZNF267, TAPBP, EXOSC2, S100A7, DNAJB14, RBCK1, HP1BP3, RGCC, NDUFA8, VPS28, DBNL, PDCL3, TNFAIP3, ANXA7, EIF1AY, B3GAT3, COPS7B, IQCB1, LY6E, UBE2E3, ZNF33A, VPS26A, HSP90AA1, ARHGDIA, BATF, ZNF655, EMP1, NOL7, MZT2B, NDUFS6, AZI2, RAB3GAP1, CCL20, YWHAQ, CTLA4, ZBTB38, RPL22, TAX1BP1, RPL15, CLIP1, TXLNA, GNA13, MMADHC, BST2, TM9SF2, LGALS9, FLAD1, EIF6, COL3A1, G3BP1, EIF5A, CCDC82, EFTUD2, CENPT, EIF5B, UQCR11, HIPK1, HNRNPH2, RTF1, TCP1, TMEM123, GTF2E2, HMGN3, ZNHIT1, GTPBP4, SACM1L, TBCA, LRRC57, ABCA2, TCEAL8, WAPL, EPS15, CD101, SEC22B, NRBP1, CIAO1, MESD, LPGAT1, KHDRBS1, LRRFIP1, GOLGA2, GLB1, CPNE1, ATOSA, ITGA1, NUP58, HIGD2A, ZC3H12A, TAF15, ARPC1A, PTP4A2, MICOS13, RNF213, USP16, LARP4, FAM120A, DCAF5, KIDINS220, ZNF24, SLA, MAP7D3, PLAA, METAP2, RABGAP1L, ECHS1, IL10RA, KIAA1191, MYCBP2, CHD2, TGFBI, VPS37B, SCARB2, HERC2, IFI44, HNRNPU, TLE5, SCLT1, CLNS1A, QKI, CLU, PSEN1, PHC3, TMEM131, CDC42, AMMECR1, HNRNPK, MEF2A, EIF3B, MRPL52, ANP32B, SLC38A2, STMP1, CNOT6L, MTMR9, NCAPG2, GPN1, CMTM3, HNRNPUL2, TLK1, MRPS10, EMB, NDUFAF3, SSR4, ITM2A, PTTG1IP, MT1E, PLAU, KCTD20, DNAJA4, USP25, ISOC2, OTUB1, FDFT1, FCHO1, ERMP1, INIP, NINJ1, ZNF101, HINT1, UQCRFS1, PRKAB1, CD160, UXT, ZCCHC8, ST3GAL1, GPCPD1, SMU1, RNF114, CKS2, TARBP1, LTA4H, PDCD11, HNRNPD, TNFSF4, WAC, ABL1, FGD3, SAP18, TDG, PJA2, BAG3, DPP7, OGFOD1, BCL3, RAP1B, SLIRP, PCM1, NSA2, MYL12A, EXOSC4, ELP2, FGL2, ARHGAP25, POLR1D, ECE1, DYNLT3, POLR2B, FBXL5, MORF4L1, C6orf62, GIT2, SOAT1, JUN, SIPA1L1, CLEC2B, CDKN1A, IER3, MFNG, NCOR1, CAPNS1, MALT1, H3-3B, EIF2AK2, PSMF1, MINDY2, AUP1, HAVCR2, DSTN, DENND1B, SELENOT, DENND4C, H1-3, UBE2Z, DFFA, TBC1D20, RNF7, AKAP11, UBE2G2, GALNT6, FDX1, USP34, MAT2B, GALNT2, RPS24, PPIP5K2, RPA3, WDR1, ATP5F1D, OCIAD2, NIBAN1, ATP5F1A, DHRS7, RNF38, NUCKS1, PRPF39, SLC2A1, MIDEAS, NDUFC1, SRP72, PLEK, GNAI2, AGFG1, TENT2, ARPC2, JPT1, U2SURP, ATP6V1E1, RPS2, UBR5, GRB2, SVIP, CHTOP, CANX, SNRNP35, KDSR, ODF2L, HK1, LSM14A, NRP1, SH3KBP1, PIGS, CRIPT, HEXIM1, RNF138, NDUFS7, CLNK, CMAS, RBM23, PDIA6, IFITM2, MT1G, DUS2, RPL19, NME1, KRT5, HELB, CKAP2, IP6K1, DENR, CXCL1, FGFR1OP2, KCTD6, TAP1, STK38, ARL4C, UBC, GOLGA7, GGNBP2, NFKB2, CDC14A, SPTLC1, CLPTM1L, UBB, BRMS1, CSTA, TSTD1, RBM7, TBL1XR1, PPIL4, CRTAM, PPP3CA, KDM7A, CEMIP2, SYNJ2BP, SF1, RIOK3, ITGA4, NRIP1, CS, GLG1, S100A10, SGMS1, RAB11A, RAD23B, CCL18, SRP19, DBI, YWHAZ, KCTD9, SF3B6, DZIP3, DDX46, LCORL, MYNN, TNRC6B, CENPF, YPEL5, NUB1, LYPLA1, BIRC3, TSPAN14, VPS54, EHMT2, TNFAIP8, CD83, ABLIM1, RPS5, PLIN2, DOK2, SYAP1, AIDA, PWP1, PRDX2, ZNF791, NPC2, TRUB1, SERBP1, EIF4E, CCNT1, RNF126, SP140L, SUMO2, NKTR, SCO1, HCST, ANKRD39, RGS5, ZC3H7A, FMR1, NAP1L4, MTIF3, PTP4A1, RPL7, TRIM22, TRIM44, TAP2, DDX27, RFC4, COQ10B, MCCC2, NVL, RPL37A, GAPDH, RO60, CTSL, GTF2E1, RASSF1, TSC22D2, CSNK1A1, GBP5, PPP1R18, EIF4A2, HSPB1, CDK13, H1-0, ITM2C, ZNF706, LPCAT4, MPRIP, FAM76B, RPS13, TRAPPC8, CDC5L, ABRACL, DEK, XCL1, TUFM, UBR1, BLTP1, SEPTIN7, SEC13, ICAM3, TRIM52, GID8, PARP12, BAZ1A, ZMYM2, RECK, FYRD1, CBFB, ZFAND3, CBLB, FCER1G, TANK, ATF3, CCT3, MT-CYB, DNAJC7, MIMS2, TRIM56, STAT2, CALCOCO2, SCAND1, CHD1, STARD7, NT5C3A, DCAF13, EIF2S1, TMEM230, IRF7, MAPK6, CXCR4, OSTM1, TMPO, SCAMP2, TXNDC9, NBR1, YWHAH, ASNSD1, NARF, DNAJC17, DYNLL1, CHORDC1, RPS15A, C15orf40, GIMAP7, PPP2R2A, VCF1, HLA-F, HNRNPM, RPL41, PLPBP, ANXA1, CTSA, KLHDC2, PLCG1, RPL23, ATP5F1B, NDUFB2, PGM2L1, LYRM2, CDC42SE2, OSBPL8, GALNT11, CCDC7, PSME2, SKAP1, RPL24, PTPN11, MRPL36, POC5, BTG2, CD2BP2, DIP2B, LARP7, OST4, DIS3L, TATDN3, TSLIG3B, PARP4, HPRT1, RPL26, CCNL1, CD3D, SDCBP, TAF10, LEPROTL1, MIIP, SPTY2D1, CAPN12, IFIT3, ZNRD2, ATE1, CALM2, ANAPC16, YY1AP1, ETFRF1, UTRN, PTCD3, MDM4, GPI, SPCS2, BRIX1, CYLD, PPM1K, WASF2, SLC2A3, CD37, ATP8B2, ATXN2L, RAP2B, ATP11B, SETDB1, MRPS7, WBP1L, NXT1, SYNCRIP, ZNF37A, NIPBL, MAP1LC3B, TSR1, CGAS, SAE1, TRIP12, DNMT1, CENPC, RRP8, SKI, AHR, RALB, HDAC1, CAPZB, CALD1, VCP, SOCS3, WASHC5, TMX3, BECN1, MYO5A, N4BP2, TNRC6A, TMEM165, IKZF1, PHF11, HSPA9, GCC1, RPL36, STK17B, ADGRE5, TAGAP, NFU1, DDX60L, PDHA1, ACBD5, NUSAP1, RPS21, FBXO34, CCDC91, XAB2, ATP6V0E2, MRPL44, BUD31, SMG7, TWF1, PSMB4, CLIC5, ACTG1, SEC14L1, MIA2, PTK2B, KLF10, LTB, VPS13C, KRT86, BRD2, CREB1, ATP5PD, MADD, CHAMP1, GPR82, CD99, DEGS1, EHBP1L1, SUPT4H1, TMEM234, STIM2, IFI27, STAG2, DAP, FASTKD1, PPP1R10, NKG7, NECAP1, PUM2, WIPF1, STAT1, SDHD, BBX, YY1, EIF4B, CHCHD2, LRRC58, UBASH3B, WDR26, ISG20, NFAT5, GOLGB1, NDUFB10, STIP1, MYD88, APAF1, RNF216, RPLP2, TOP1, ORMDL2, NDUFB3, PPP1R16B, ZNF480, FKBP15, MT-ATP8, CDV3, TXNIP, ERAP1, KRAS, SCFD1, HLA-C, SMC6, IFNG, KIN, GCH1, ADD3, TRANK1, INTS13, SNX14, CD47, REXO2, HBP1, IL18RAP, RECQL, COX5B, GZMB, RGS16, SPPL2A, CLTA, SAFB2, GBF1, MSL3, CHMP5, RPL4, N4BP2L2, IFI16, CLASRP, NDUFS5, AIMP1, FERMT3, SQLE, MT-ND3, HSP90AB1, PCTP, SLC26A11, EEF1D, ILF3, TRAPPC2L, RAMAC, CDC50A, MTHFD2, CDC37, SMC1A, DENND2D, RAP2C, TRA2B, ATRAID, KLF13, FOSB, PRKCH, MGST3, KRT10, PARP9, TRIM26, MAK16, APMAP, PAG1, GBP1, PSMA3, NANS, ZBED11, SNX20, CD99L2, KLHL23, KDELR1, INTS11, NEMF, OXA1L, MRPS18C, ALOX5, TMC6, LSM5, POLR2D, RPS27L, FAM204A, ALOX5AP, MRPS18B, BRCA2, TENT4B, CCDC141, PYCR2, FXYD5, KAT6A, RMDN2, ATP5PB, SKA2, SDHA, LMBRD1, LDAF1, COX4I1, MICB, CIAO2B, COL1A2, CUTA, PCID2, NHERF1, SAMHD1, SUMO1, PRMT2, APH1A, TXN, METTL2A, CDC23, FAM50A, KANSL1, PTPN12, MRPS21, TMEM179B, RPL3, NONO, SLAIN1, ZPR1, PPP3CB, GYG1, RBM3, DDX23, ATP8B4, NASP, RPL39, ACOT7, PRRC2B, NBDY, ARHGAP30, STMN1, ATP11C, SRSF6, CDC73, LAYN, MPHOSPH9, ENO1, GZMM, TIMM8B, S1PR4, RPL21, CAND1, ATG4A, CCL4, ADGRG1, URI1, ATG5, FCGRT, C22orf39, PPP4R3A, SAMD3, TASOR, CD69, JADE1, CHRAC1, APOL3, NIFK, WDR20, KIF3A, BLOC1S1, ZUP1, SLU7, SELENOP, PACS1, FCGR3A, PRKD2, MLX, HLA-DQB1, XAF1, GRPEL1, COX7C, RPL35, HNRNPL, AKIRIN1, CD82, DDX59, MARCHF6, SUB1, MTA2, NCAPD3, SMC5, FAM107B, TNPO1, MRPL13, SPP1, RNASEH2B, TMSB4X, TIA1, TP53BP1, RPS6KB1, ZCCHC2, AGGF1, CTNNB1, INO80E, UPP1, PFDN6, NUP62, TYMP, MRFAP1, PRPF40A, WDR43, NRDC, SAT1, RPS28, ALKBH5, ARID1B, TMED9, PRDX6, RAB18, NAA50, DCP2, ATXN7L3B, LRRC37B, EIF3A, COX14, DYNC1H1, GNAS, PSMA7, USO1, EIF2A, CCL4L2, ITGB1, CMPK2, CALM1, P4HB, ATP2B4, PTMS, ETHE1, ARF6, SP100, TMBIM6, NMI, ABCF1, PSMD8, PPIB, TOB1, SPCS1, HNRNPUL1, DLGAP4, PNRC1, PLEKHA3, UBE2V2, TPSB2, PARP15, RPS11, PTBP1, IFIT1, ZNF611, MGAT1, JTB, ELOF1, UBA3, RPS26, ZRSR2, AFTPH, PTPA, ZNF714, TMEM138, WDR33, PLD3, ADIRF, ARHGAP15, DNAJB1, CEBPD, EML2, GFPT1, RPL27, PTTG1, RPS27, RSF1, PPHLN1, MTAP, IL16, TRAPPC10, ELOB, KIF3B, MRPL51, POLE4, PPCS, PTPN4, RPS15, VPS8, DNAJC8, PCNP, KLRB1, SYNE1, FAM162A, PPP6R3, TXNRD1, ZBTB10, GMNN, HTATSF1, VOPP1, TASL, WASHC4, RPL27A, PIK3R1, IFIT2, GSPT1, SNRPF, DNAJB9, CMIP, AP5B1, EMC7, CD46, MT-ND5, FNBP1, TTC3, SMG1, GPBP1, NNT, DHTKD1, NDUFA5, DYNLRB1, VIM, PITPNC1, MYL6, NDUFB9, PPP4R2, TMEM248, ZEB1, SERP1, ARPC1B, LCK, EID1, SLC25A3, RSL1D1, PPID, TP53BP2, ENSA, H2BC21, GLO1, ATP6V0A2, SRRM2, OAS1, PRXL2B, YTHDC1, TXN2, CCSER2, C18orf54, NIPSNAP1, AFF4, UQCR10, EIF4G1, RPL32, SBNO1, RPL23A, SETX, RALA, RPS19, SRSF4, CLK4, RSL24D1, MACROH2A1, RIOK1, PABPC1, SPCS3, PNRC2, NDUFB1, RFC1, CAPRIN1, NOC3L, AKAP9, EED, FIBP, PLEKHA2, C2CD5, HERPUD2, ATXN10, HNRNPH1, GNB1, TNFRSF1A, RBM39, R3HCC1L, CCL3, STX7, GNPTAB, ATP1B1, ICOS, SERINC1, ARPC5L, TKT, PPP1R14B, G2E3, HERC1, TBK1, SUN2, CKLF, RSPRY1, IFITM3, ZNF644, EVL, BCL2L11, APOL6, SEC11C, SNTB1, DOCK8, SSBP1, TASOR2, MBNL3, SLFN13, FBXO6, ZNF148, SH2D2A, SMAP1, FBXO22, REEP5, SAP30BP, IER2, JAK3, GALT, CIB1, CCL3L1, CWC15, TUBGCP2, USF2, MARCKS, ACAT1, MTG2, PSMD13, ZFP36L2, LIPA, NDUFA2, ALG10B, ZC3H13, SH3BGRL3, SH3BP1, LASP1, EXOC1, ZNF292, STXBP3, SLA2, PRPF38A, BBIP1, CREG1, OGA, GOLIM4, TRPV2, ESF1, ATR, SLK, SERTAD1, KPNB1, PDCD6, ACSL4, EML4, DSP, RHOA, CBR1, TOMM20, PLRG1, PARK7, MOV10, KNTC1, TPM3, FER, GOLGA8A, TNF, RBMS1, EAPP, ZAP70, ERH, UBQLN2, CST7, MIS18BP1, THOC2, GPNMB, NUMB, SON, AKT2, TBX21, SOS2, DGUOK, KIAA2013, SHMT2, APPL1, PPP4C, CSRP1, PACSIN2, NDUFS4, SMS, RPA1, USF3, ARL14EP, LETM1, RPS10, S100A8, TAF13, CSRNP1, VCAM1, CLASP1, NCBP2, USP33, MLEC, MTRFR, MYCBP, MATK, AHNAK, GBE1, RICTOR, NUDT4, NIPAL3, CCDC88C, LAG3, RPUSD3, DCN, CNOT1, VANGL1, MAFF, ASXL2, DYNC1LI2, IFIT5, LITAF, ACTR3, DAP3, SSR1, NDRG1, SOD2, LTAP1, GSTP1, SH2D1B, CD63, HSD17B10, POMP, TRIM14, RACK1, YEATS2, RASSF5, ZC3HAV1, OCIAD1, TRPT1, KLHL28, ENTPD1, ATP6V0E1, MT1X, SFT2D2, AREG, DCXR, SUPT7L, DUSP1, RAE1, IFNGR1, FYB1, MT-ND2, WDR83OS, GOLGA3, AGK, UHRF2, KHDC4, MARCHF7, ARHGAP1, TAF7, SELENOK, ZBTB1, NME7, UCP2, HLA-A, BHLHE40, MAPK13, SMIM15, PIM1, CNOT2, PRF1, DPYSL2, CPNE3, KRT6A, TIPRL, HSD17B11, IMP4, SQSTM1, ATP5F1C, N4BP1, CCND2, ZFP36, HERC5, TMEM87B, SRSF5, SEM1, GPR171, PRRC2C, COX6A1, AP1G2, RPS12, PFKFB3, KTN1, PMAIP1, MACF1, SLC4A7, EFCAB14, SLF2, SP4, MYH9, NDEL1, ATP2A2, VAMP2, SURF2, ATP5MG, ATP5IF1, CD38, ITPRID2, CARD19, BRWD1, YIPF6, CEBPZ, TSLIG1, THOC1, MED12, SYTL3, CCT2, SAV1, GPS1, BPTF, GLIPR2, PET100, TRIP11, ZBED5, AGPS, FBXW7, JAK1, ACTR2, CTSS, TNFSF10, SRSF2, TCF7, CD164, C19orf53, SMAD3, AFF1, SBNO2, LGALS3, POLR2A, USP32, ERAP2, RPS16, FOXP1, GDI1, LTN1, SNRK, CMTM6, LLPH, PSMD2, KMT2B, KAT7, H1-4, ARLN, FSAF1, DCUN1D5, ATL2, STAT3, ATF7IP, PGAP6, FAM217B, PSMB7, MAFB, PML, SRP68, RNF168, FLNA, UBE2L6, ZFAND6, SPTAN1, CUL4A, ATM, PPP2CA, SETD2, PPDPF, IL7R, TGOLN2, SP110, TOMM7, RPS6KA3, TAF2, EEF2, RB1, BLOC1S6, ARL3, NDUFA6, CREBRF, HYCC2, CPSF3, RANBP2, RAP1A, RHOT1, GEM, CBLL1, PPIG, NHP2, ELOC, UBTF, CD93, CPSF2, AKAP5, GIMAP4, DDX17, HMGCS1, GNG12, IFI6, GMPS, CRYBG1, RPL34, ARK2N, SLC9D1, PSMB9, TIMM13, HMGN2, CSTB, RPL31, METTL18, SELENOW, SH3BGRL, HNRNPC, TSC22D3, GLCCI1, MORF4L2, SF3B5, RPS14, SMARCC2, RNF19B, ROMO1, PHACTR4, SEC11A, FKBP2, RRM2B, HBS1L, TNIP1
Column: 13073_2024_1320_MOESM7_ESM.xlsx-P20112001_IPR_T_BvsMPR_T_B_diff-gene_id; 13073_2024_1320_MOESM7_ESM.xlsx-PDL1-low_MPRvsIPR_diffexpresse-gene_id

Paper: PMC10985969 (part 8 of 12)
